Paper: PMC6704489
Source: Rummagene, which extracts columns of genes from supplementary tables. Genes are given as human symbols even where the study used another organism, and not in the table's order.

Column: Supplementary_Data2.xlsx-lncRNA-Cis_gene
Caption: Supporting Data
Genes (553): GABPB2, SORL1, SPEG, PLXNA1, ZNF91, NUDCD1, NEK3, SH3PXD2A, EXOC2, DST, IFIT2, MED10, MACIR, RFTN1, CPLX1, CAPZA1, RBFOX1, SLC71A2, ATF3, TSPAN5, INHBA, MAPRE2, CTBP1, ZSCAN18, SLC16A1, GMDS, SLC20A1, ESR1, NUTM2D, NEIL1, TAF15, NUTM2A, ZNF765, KRTAP4-5, ZNF366, PCDHB1, DUSP11, DNAH17, FRMD4A, LEF1, RPH3AL, WDPCP, ZNF705A, RNF126, CXADR, BMAL1, ZNF454, BDKRB1, RPS3A, TM7SF2, IQSEC3, NBPF1, REL, GRB2, LONP2, TSNAX, PIWIL4, ALG5, CDX1, CRHR1, AGRP, EFCAB12, CLEC18C, FOXD3, PTPN5, NATD1, AK2, NREP, RPL7, SLC38A3, IL17B, IL13RA1, PATZ1, FRMD3, PPP1R37, LRRC8C, RTL8C, OAZ2, FAM177B, SLC26A9, DBNL, TLR4, CD69, NKD1, KCTD21, KRABD2, SNX16, LAMTOR3, MEIS1, VOPP1, OGA, SLC29A1, CERS6, SNX14, HECW1, CYYR1, XCR1, SIK1, PTGER3, SHB, CENATAC, GALNTL6, SLC13A4, SYNJ1, FZD3, PUM3, MYH3, DPY19L4, ANKRD34C, SMURF1, KATNIP, NIPBL, ZNF567, CAMK4, TRPV4, KIZ, FAM90A1, GPC6, TUT1, LARP4, DDX51, SUCLA2, RPTOR, TPT1, CXXC4, BMP7, PRSS55, OPCML, ZNF778, N4BP2, NRF1, XXYLT1, RNF152, DSC2, WDR7, CLYBL, PER3, ZNF136, SH3RF1, SPTBN2, OSTC, FOXF2, STARD9, ATG3, PPARGC1B, COTL1, SPPL3, TTC23, MRPL33, POLR1H, RGS3, CYSTM1, KCNJ12, PRKCA, TTC34, RTTN, WARS2, ST3GAL6, ARID4A, LRRN2, JPT1, ASTN2, RPL36A-HNRNPH2, MAPKAPK5, RNF216, ERBIN, COL17A1, PRM1, CENPV, PITHD1, IQUB, NAA11, SSTR5, GIMAP8, MTUS1, KCTD5, MGMT, ZNF550, PITPNC1, HHIP, RNF38, MLF2, FBXW8, TRPM2, CTSC, PDSS1, SEC23IP, ZNF331, ADGRL2, CDR2, ARHGEF5, PAK3, ACAP1, WEE2, SIGLEC10, SLBP, DHRS3, LINGO2, CKMT1A, CEP43, KLRK1, UCKL1, FAHD2A, TENM1, NEURL1, SPDYE1, HS1BP3, PEBP4, MYLK, RTF2, SERINC5, ZNF783, INPP5F, DIO3, ZNF154, HMGA2, UBE3D, PAX8, ZNF559-ZNF177, PABPC4, FOSB, NSUN6, SUGP2, TYRO3, STIM2, ITGAL, ZFP90, NCAM2, MORC3, TSPOAP1, RNF135, TMEM8B, CCND2, MST1, CASTOR2, TTLL7, ZNF875, ZNF606, CCDC27, RASSF4, SCG5, HOXC13, ALOX15B, NEK8, IRX5, MLLT3, MED25, BLCAP, RLN2, PPARG, PRKN, WRNIP1, VIPR2, NEK11, EIF4B, DYNC1H1, OSGEPL1, ZNF133, PIK3C2A, PSCA, KLF12, UBAP2L, UHRF2, TMEM161B, MAF1, MACC1, SNRPN, SCMH1, NOM1, CCDC80, TRAF3IP3, HK2, DDX1, OXR1, CRYGN, EDNRA, SYN3, RUVBL2, RABGAP1L, ATP6V0A1, NARS2, ZNF8, TBC1D3B, CBR3, KANK1, HS6ST3, EEF1A2, MYB, BCL2A1, ARHGEF3, FRAT2, ZBTB7C, RNF111, RNF168, ZNF23, WDR82, RNF220, GLS, BCL7C, PRP4K, FGF13, PTP4A2, CHST2, TTC39B, CACFD1, PSPC1, ZNF70, STRC, ZBTB33, FAM135B, LY86, LLGL2, OXGR1, PDP2, C10orf71, DYNLRB2, SLC35G4, ARHGEF10, SRP54, TMPRSS11F, PRDM5, ZNF718, UTP6, ERN2, PCBP1, TESK2, PRDM16, MED27, ACTN1, KCMF1, FOXQ1, EIF4ENIF1, ACTR1B, ZNF93, HOXB9, DAB1, RSF1, CD47, OR2A7, CCDC63, SKIC3, TTYH2, PARG, OTOF, LSM6, FAM86B2, PTGDR, PROX2, PTPRS, GPX3, PRR5L, CHST6, ATXN10, NFATC3, TOP1, CDH15, IDE, SH3RF3, PHLDB2, RNF139, PGAM1, ITGA6, ZNF140, MYL12B, FCAR, GARRE1, FGGY, FRMPD2, EOLA1, ELFN1, PHF10, CDRT15L2, PJA2, TIPE3, POU2F3, SMIM14, TTN, GORASP2, COX7A2L, LCMT1, TMEM242, RUNX1, PPIAL4A, TSPAN16, SHCBP1L, TUSC3, ZNF582, SH3YL1, ABLIM1, LASP1, RCAN3, PXDC1, CLEC2D, ARHGAP40, NBPF15, VWA8, IGFBPL1, MAX, PRKD1, EDRF1, IL32, FXR1, EYS, CYP4V2, SIDT1, FGL1, GABPB1, PDCD2, MCMDC2, RRP1, CCDC102B, SVIL, SHPK, KCNG2, NFIA, TRMO, SBSPON, TRIM44, GNAI2, MLIP, FAM184B, DRC7, PLAC8, RPP25, BCL6B, BCL7A, ADGRA3, ZNF766, CLMN, XKR6, ZBTB44, DR1, LMF1, ACTA2, ZNF618, SEMA6A, FGG, LOC100129098, LRFN2, EIF3J, C1RL, B3GALT5, CHD9, TP53TG3, NASP, FAM20A, NLK, IGFL1, QKI, CACNB1, CABIN1, MMD2, ANKRD33B, PIAS2, HM13, DEFB106A, KCNAB1, HEXA, PAFAH1B1, CSRP1, PPAT, MUC20, SLC2A5, STRA6, PNPLA7, AKAP10, OR9A4, CHURC1-FNTB, RASGRF2, KIF3B, JAKMIP3, TAC4, VGLL4, ZNF710, YAE1, SLC5A9, TRMT61A, EGFLAM, LYPLA1, LRRC75A, C5orf63, LAPTM4A, C2CD3, ZNF362, SERPINB1, PSMD5, NBPF11, SLC22A23, LEO1, NPSR1, SGIP1, KLHL22, SNX19, DRC11, LNX2, CSMD2, PRMT7, CXCL8, CCDC92, NINJ2, SH3BP5, FRS2, ZFP14, PKMYT1, ZNF347, RSAD1, MCM3AP, LDLRAD4, ZNF587, MTUS2, HCAR3, ODF2, ZHX3, WDR31, CACNG8, ZNF346, NOMO2, TIMM23B, TMX1, WDR26, ZNG1F, ERCC6L2, APBA1, KLF3, KRT73, STX8, DCUN1D5, ADAMTS17, FBXO46, CTNND2, AAK1, GLI2, ZNF484, CD46, EVL, SRSF1, SSBP3, FPR1, CTDP1, PCNX4, PDLIM2, SLC5A11, VPS13D, PSMA3, HNRNPC, NUMB, RIPOR1, SARM1, RAD51AP1, CACNB2, NCKAP1, NKX2-5, FOXD4L1

Column: Supplementary_Data3.xlsx-mRNA-GeneSymbol
Caption: Supporting Data
Genes (537): ZNF682, SMCO3, GOLGA3, QPCTL, ADGRA3, PLEKHA6, PPP1R3E, IDI2, MTR, FAM221B, ART5, CHRNA1, KCNK10, COL24A1, TAL2, RIMS2, KIF4A, FLNA, GRIK5, RRM2, RAPGEF6, GABRG1, LRG1, GABRE, ZNF528, EDDM3A, CFAP74, TTN, SPAG16, GLT1D1, CCNB3, C10orf67, STEAP1B, SPDYE1, NETO1, BMERB1, FATE1, OTP, DNASE1L3, CNTNAP3B, TSHZ2, FSCN2, CACNA1B, IDO2, GLYATL3, PGAP4, USP43, PSD3, XKRX, ANKRD31, PDHA1, DUSP1, SPDYE8, OR5B21, TTLL9, ULK2, RHOBTB3, DIDO1, BCL2A1, P2RY6, BMP7, SLC22A11, PDZK1, SYNJ2, PEBP4, DOC2B, CCDC7, AVIL, MSS51, DNAL4, FBXL7, CREB5, SGK1, GARIN4, MRGPRX1, CFAP91, TP53I11, PSMG4, PPM1J, PLA2R1, MAN1C1, HP, TVP23C-CDRT4, OR10A2, PTPRU, APLN, CPLX2, LDB2, BCR, KRTAP10-4, PRR27, HMGCLL1, TMEM120B, OTOG, PHOX2B, EPB41L1, IGFBPL1, IL19, EFCAB3, ADAMTS1, IQGAP3, BAIAP2, GPR173, SPEG, KCNJ15, FSTL4, NRP1, BCL6, ZNF827, PXT1, PTX3, STYK1, ITGA9, DPPA4, GABRG2, ZNF154, MAT1A, HCAR3, DYSF, CYP1B1, UNC5CL, ZNF493, ZNF789, TEX47, CIB2, ACSM6, TTC28, CAMSAP3, AKNA, TMEM41A, OVGP1, LPAR3, ZNF30, ZNF521, ZNF589, CLN8, SRGN, SHCBP1, FAHD2A, CLEC2L, KCNJ13, ZPLD1, ANGPT2, NOTCH4, MLYCD, ADGRL2, PTPRR, CUBN, CLEC4C, RGS20, HOXA7, SLC2A3, HOXA5, DEFA3, HCAR2, CSF1, SPON2, OR51T1, KRT35, FAM110C, FCAR, SLC52A3, ZFAT, ST6GALNAC3, OR8K3, ANGPT4, VSTM1, KHDC4, NOL4L, FKTN, ERCC6L2, PLEKHH2, DDX17, SLC34A2, NKD2, DSC2, CRYZL1, SLC9B1, MSH5, CD36, USP40, TNNT3, DPY19L2, GALNT12, TRPV6, RAMP1, ESR2, SLC35F3, ANXA11, CCDC102B, SLC28A1, MUCL3, DAB2IP, ADD2, TNS1, KLHL3, GLUL, FPR1, CEP126, ZNF618, PHLPP2, IZUMO2, ZNF503, DCBLD2, ASGR2, LINGO2, GCA, GLYAT, VIPR2, LMF1, TMPRSS7, TARM1, AGR2, ADAMTS4, CFAP36, PYCR3, NLRP7, NCR2, SPINK5, CCL21, RNF223, LGMN, PDE4DIP, AQP9, TMEM121B, STIM2, TMEM132E, FAM20A, MROH8, HPR, SAG, IL10, MOV10L1, MPP4, CLMN, CCN5, ANKRD2, RGS17, CHRFAM7A, SERPINC1, CHP2, IYD, CETN1, KNOP1, PRR22, GNG10, DRD5, TIFAB, SEC13, MAST4, AGER, SPATA6L, PPIL2, PAG1, KCNE4, FGF1, SLC14A1, CD69, IAPP, CST2, TRIM50, GRIP1, PIP4K2A, SPOCK3, CR1L, RAB7B, CD177, LMX1A, PJVK, CXCL1, MCEMP1, FKBP14, CDC42BPG, MYBPC2, LRRC31, ALLC, BCO1, ZNF366, ZSCAN1, TRIM54, TMEM8B, VIT, ILF2, ANKK1, NCALD, PRDX4, SLC41A2, ARHGEF9, MYCT1, EGFL8, SFMBT2, GOLGA8A, CUX2, APBA2, PTGDR, SLC2A11, TRAPPC2, CXCR3, MYL7, ZNF69, TLR4, PTCD2, ZNF700, TRIB1, SETD7, UNC45B, MYO1A, H4C14, OR7C2, RETN, DLEU7, PIR, BAALC, CCDC152, EFNB3, EFR3B, APBA1, POGLUT3, SMTNL1, S100A9, SPIN3, FPR2, ENPP1, ZNF662, NGDN, HEMK1, NPEPL1, PCDHGB1, PPM1B, PSG8, INHBA, FBXO17, SLC2A14, CTSV, FBXL18, DRD4, FFAR3, SLC60A1, IFNLR1, DNAH12, GOT1L1, PIGC, CDH11, FOS, KRT72, FEZF1, ARHGEF37, ENTREP2, KCNK5, TFAP4, UBE3D, EXD2, C3orf52, NCF4, SLC4A5, C19orf81, STX1B, HOXB3, ZNF814, IER3, SPATA9, DNHD1, RXFP3, WFDC9, GRK1, ASPH, SLFN14, FRAS1, CATSPER2, TXK, CDH7, QPCT, GPR50, DBT, RGS2, TSPY2, ICA1L, EGR1, LPA, ATP1A2, GK, SPRY3, PKDREJ, NPSR1, ZNF532, ATM, AAK1, DNAJC30, SAPCD1, RBPMS, ZNF347, ELOVL6, RAP1GAP2, PDZRN3, MC3R, FMNL3, GFRA2, STEAP4, SPECC1, COX11, TMEM220, ZBTB46, JUN, GPM6B, MSRB1, POFUT1, DYNLRB2, ACP3, KCTD16, CCDC183, RPS6KA2, OR6Q1, CKAP4, NSG2, ADGRG6, DFFB, OR2L3, SPRR2A, SCN3A, NOG, XPO5, LAMC3, XKR6, B3GNT5, BRME1, RGS3, BAMBI, HDGF, DCANP1, C2CD4B, ROS1, OR52N4, ARMCX4, OR2F1, ANKRD18B, TAP2, TREM1, RBM47, NSD2, FZD3, GLP2R, PTPRH, ATAT1, FAM47A, MC2R, ADM, SOCS3, CCDC80, SPDYE2, SIGLEC5, SLC7A11, PRM3, RNF152, NUP62CL, SPP1, SLC23A1, LHX2, MS4A14, GRID2, CR1, VN1R1, TMEM272, PLXNA4, IQSEC3, ADHFE1, SYT14, SATL1, ZBTB3, AEBP1, CXCL8, GOLGA6L10, RNF144A, SLC22A24, ARL4A, CEACAM7, LRRC7, RASL11A, PLD4, CCDC91, HMGA2, ITGAD, TRIM64, SPDYE3, PITPNM3, KCNA10, LILRA5, IL18RAP, UGT8, VAPB, MXD1, TIAM2, IL1R1, ARMC12, RNF182, FLCN, SMURF2, ARVCF, TCF7L1, FFAR2, OSM, GAPDHS, PRSS37, TPM2, PTH1R, POM121, CROCC, CROT, KCNRG, FPR3, VPS13D, POLR2D, EXOC3L2, FAM153A, OR10H1, SLFN12L, GAREM2, KCNAB1, F11, KRTAP3-3, CHRDL2, NRBP2, SCHIP1, CBLB, OR2A25, SIGLEC11, SH3PXD2A, SHC2, ARHGAP44, SLC4A8, CLNK, DLG2, ARNT2, FBXO24, PER3, RAB9B, POU6F1, CYP27B1

Column: etm-18-03-1967.nxml--Unnamed_1
Caption: (fold-change, 11.772) was the most downregulated lncRNA in the GA patients vs. HC group. **Table III**  Top 10 significantly differentially expressed mRNAs between gouty arthritis patients and healthy controlsGene symbolDEFA3GAPDHSRNF152IL8INHBAXLOC_002791XLOC_003547SOCS3EGR1ITGADCUX2LY86-AS1PSMG4KCNK10KRT72LOC100505678
Genes (12): GAPDHS, DEFA3, CXCL8, INHBA, ITGAD, PSMG4, KRT72, SOCS3, RNF152, EGR1, KCNK10, CUX2
